Paper: PMC3907018 (part 1 of 3)
Gene lists read by software from the paper's tables and supplementary files (Rummagene). Names were converted to human gene symbols, whatever the organism studied; row order is not kept.

Column: 1755-8794-6-54-S6.xlsx-Integrative_analysis-Gene
Caption: times and the elastic-net regression was recomputed for each bootstrap data set. Additional file **6**  Additional file 6: Table S4Results of bootstrap analysis  Click here for file
Genes (1103): A1BG, AARS2, ABCC10, ABCC5, ABHD12B, ABI1, ABL1, ABL2, ABLIM2, ACKR3, ACMSD, ACOX3, ACSL1, ACSL3, ACSL6, ACVR1B, ACVR2A, ACVRL1, ADA, ADD1, ADGRA3, ADGRG1, ADRA2C, AFAP1, AFDN, AFF1, AFF3, AFF4, AGBL2, AHDC1, AKAP9, AKT1, AKT2, ALDH2, ALK, AMDHD2, AMPD1, AMT, ANKRD37, ANKRD9, ANPEP, APC, APOD, APOL6, AQP1, ARHGAP25, ARHGAP26, ARHGEF10, ARHGEF12, ARID1A, ARID2, ARL4A, ARL8A, ARNT, ARTN, ASB4, ASPNAT, ASPSCR1, ASXL1, ATF1, ATIC, ATM, ATP5IF1, ATP5ME, ATP6V0D2, ATP8A2, ATRX, BAP1, BARHL1, BCHE, BCL10, BCL11A, BCL11B, BCL2, BCL2L1, BCL3, BCL6, BCL7A, BCL9, BCL9L, BCOR, BCR, BIRC3, BLM, BMPR1A, BRAF, BRCA1, BRCA2, BRD3, BRD4, BRIP1, BTG1, BTNL8, BUB1B, BYSL, C11orf52, C16orf54, C1orf210, CA3, CACNA1G, CAMK2A, CAMTA1, CANT1, CAPN11, CAPSL, CARD11, CARD8, CARS1, CASP1, CASP3, CASP5, CASP8, CATSPER4, CATSPERB, CBFA2T3, CBFB, CBL, CBLB, CBLC, CCDC110, CCDC6, CCDC78, CCDC80, CCDC81, CCN5, CCNB1IP1, CCND1, CCND2, CCND3, CCNDBP1, CCNE1, CCNL1, CD164L2, CD274, CD3D, CD52, CD74, CD79A, CD79B, CDC27, CDC5L, CDC73, CDH1, CDH11, CDIPT, CDK12, CDK4, CDK6, CDKN2A, CDKN2AIP, CDKN2B, CDKN2C, CDX2, CEBPA, CENPU, CEP43, CES3, CFAP184, CFAP97, CHCHD7, CHEK2, CHIC2, CHN1, CIC, CIITA, CKMT2, CLDN22, CLDN4, CLEC6A, CLIC4, CLN8, CLOCK, CLP1, CLTC, CLTCL1, CNBP, CNKSR1, CNOT6, CNPY3, CNR2, CNTRL, COL1A1, COL5A2, COL8A1, COL9A3, COX4I2, COX6C, COX7C, CPLX1, CPT1B, CPZ, CRAMP1, CREB1, CREB3L1, CREB3L2, CREBBP, CRIP3, CRLF2, CRMP1, CRTC1, CRTC3, CRYAA, CRYBG2, CSMD1, CTBP1, CTNNB1, CTNNBL1, CTSZ, CUL7, CUX1, CX3CL1, CXCL11, CYB561D1, CYLD, CYP26B1, CYP4F22, CYSLTR1, CYTIP, CYTL1, DAPP1, DAXX, DCAF4L2, DCTD, DDAH2, DDB2, DDIT3, DDX10, DDX5, DDX6, DEFB116, DEFB118, DEFB119, DEFB121, DEFB123, DEFB124, DEK, DGKQ, DHCR7, DHDDS, DICER1, DIRAS1, DIRAS3, DLGAP2, DLK2, DMD, DNAH9, DNAI1, DNAJC8, DNASE1L2, DND1, DNM2, DNMT3A, DOK7, DPM2, DPPA2, DRC5, DRD5, DRP2, DUX4, E2F2, EAPP, EBF1, ECT2L, EDAR, EDNRB, EFNA1, EGFR, EIF4A2, ELAC1, ELF3, ELF4, ELK4, ELL, ELMO3, ELN, ELOA, EML4, ENOSF1, ENPP6, EP300, EPHX4, EPS15, ERBB2, ERBB3, ERC1, ERCC2, ERCC3, ERCC4, ERCC5, ERG, ERICH1, ESRP1, ESRP2, ESRRA, ETV1, ETV4, ETV5, ETV6, EVC, EVC2, EVI2A, EWSR1, EXT1, EXT2, EXTL1, EYA3, EZH2, EZR, F5, F7, FABP1, FAM53A, FAM76A, FAM78A, FANCA, FANCC, FANCD2, FANCE, FANCF, FANCG, FAP, FAS, FBXO11, FBXO17, FBXO25, FBXW7, FCER2, FCGR2B, FCN3, FCRL4, FEV, FFAR2, FGFR1, FGFR2, FGFR3, FGFRL1, FGR, FH, FHIT, FHL2, FIP1L1, FLCN, FLI1, FLT1, FLT3, FLVCR2, FNBP1, FOXC1, FOXL2, FOXO1, FOXO3, FOXO4, FOXP1, FOXP4, FRK, FRMD1, FRS3, FSTL3, FUBP1, FUCA1, FUS, FUT7, FZD3, G0S2, GAK, GALE, GALNT17, GAS7, GATA1, GATA2, GATA3, GBP1, GBP4, GCM1, GDAP1L1, GET1, GFI1, GFPT1, GGTLC1, GLIPR1L2, GLYR1, GMDS, GMEB1, GMPS, GNA11, GNAQ, GNAS, GNMT, GOLGA5, GOPC, GPATCH3, GPC3, GPC6, GPD1, GPHN, GPR21, GPR26, GPR3, GPR39, GPR78, GRB7, GRHL3, GRIK3, GRIP1, GRK4, GRM8, GRPEL1, GSR, GSX1, GTF3A, GTPBP2, GTSF1L, GUCA1A, GUCA1B, GZMB, GZMM, H3-3A, H4C9, HAMP, HAS1, HELT, HERPUD1, HEXIM1, HEY1, HEYL, HGFAC, HIP1, HLF, HM13, HMGA1, HMGA2, HMGCL, HMGN2, HNF1A, HNF4A, HNMT, HNRNPA2B1, HNRNPR, HOOK3, HOXA11, HOXA13, HOXA9, HOXC11, HOXC12, HOXC13, HOXD11, HOXD13, HOXD3, HPS1, HRAS, HSD17B14, HSD17B2, HSD3B7, HSP90AA1, HSP90AB1, HTR1D, HTRA3, HTT, IARS2, ICAM3, ID1, ID3, IDH1, IDH2, IDUA, IFI6, IFT88, IGSF11, IKZF1, IL18BP, IL18R1, IL2, IL21R, IL22RA1, IL26, IL6ST, IL7R, ING2, INSL3, IPO5, IQCK, IRF2, IRF4, ITK, JAK1, JAK2, JAK3, JAKMIP1, JAZF1, JOSD2, JPH2, JUN, KAT6A, KAT6B, KBTBD11, KCNE4, KCNG3, KCTD12, KDF1, KDM5A, KDM5C, KDM6A, KDR, KDSR, KIAA0232, KIAA1549, KIF5B, KIR2DL4, KIT, KLC4, KLF14, KLF5, KLF6, KLHDC3, KLHL34, KLHL6, KLK2, KMT2A, KMT2C, KNL1, KRAS, KRTAP19-6, KTN1, LARP7, LASP1, LCK, LCP1, LDLRAP1, LETM1, LHFPL6, LIFR, LIMS1, LMO1, LMO2, LNX2, LPP, LRIG3, LRP2BP, LRPAP1, LTV1, LUC7L, LUZP1, LYAR, LYL1, LYPLA2, MACF1, MACO1, MAD2L1BP, MAEA, MAEL, MAF, MAFB, MAG, MALL, MALT1, MAMDC4, MAML2, MAN1C1, MAN2B2, MAP1LC3A, MAP2K4, MAP3K6, MAP7, MC3R, MDFI, MDM2, MDM4, ME2, MEA1, MECOM, MED12, MED18, MED20, MEN1, MET, METTL27, MGAM, MGMT, MICAL1, MIER3, MITF, MLF1, MLH1, MLLT1, MLLT10, MLLT11, MLLT3, MLLT6, MN1, MNX1, MOSPD3, MPIG6B, MPL, MRFAP1, MRFAP1L1, MRGPRF, MRPL14, MRPL2, MRPL55, MRPS10, MRPS18A, MRTFA, MS4A1, MS4A10, MS4A15, MS4A5, MSH2, MSH3, MSH6, MSI2, MSLN, MSN, MSX1, MTCP1, MTIF3, MTMR11, MTMR6, MUC1, MUTYH, MXD4, MYB, MYBL2, MYC, MYCL, MYCN, MYD88, MYEF2, MYH11, MYH9, MYL5, MYO1A, MYO1B, MYOD1, MYOM2, MYOM3, NAB1, NACA, NBN, NCKAP1L, NCKIPSD, NCOA1, NCOA2, NCOA4, NCOR2, NDC1, NDRG1, NDUFA13, NEK3, NF1, NF2, NFE2L2, NFIB, NFKB2, NFKBIE, NGEF, NHERF4, NHP2, NID1, NIN, NKX2-1, NKX6-1, NLGN3, NNAT, NOC2L, NONO, NOTCH1, NOTCH2, NPDC1, NPM1, NR0B2, NR1I3, NR4A3, NRAS, NRIP2, NSD1, NSD2, NSD3, NTRK1, NTRK3, NUDC, NUMA1, NUP214, NUP98, NUTM1, NUTM2A, OBSCN, OGDH, OLIG2, OMD, OPRD1, OR51E2, OSER1, OTOP1, P2RY8, PAFAH1B2, PAFAH2, PALB2, PAN3, PAQR6, PAQR7, PATZ1, PAX3, PAX5, PAX7, PAX8, PBRM1, PBX1, PCGF3, PCM1, PCSK7, PDCD1LG2, PDE4D, PDE4DIP, PDE6B, PDGFB, PDGFRA, PDGFRB, PDIK1L, PDK4, PDLIM3, PDX1, PDZK1, PDZRN4, PER1, PEX6, PGC, PGF, PHACTR4, PHF6, PHOX2B, PICALM, PIGB, PIGG, PIGV, PIK3CA, PIK3R1, PIM1, PIP, PKD2L1, PKHD1, PKIG, PKP3, PLA2G12B, PLA2G2A, PLA2R1, PLAG1, PLAGL1, PLEKHA4, PML, PMS1, PMS2, PNRC2, POLH, POLN, POLR1C, POLR1D, POLR2J, POR, POU2AF1, POU5F1, PPARG, PPP1R14D, PPP1R16B, PPP1R1B, PPP1R35, PPP1R8, PPP2R1A, PPP2R2B, PPP2R2C, PPP2R3A, PPP2R5D, PRAP1, PRCC, PRDM1, PRDM12, PRDM16, PRDM2, PRELP, PRF1, PRICKLE4, PRIMPOL, PRKAR1A, PRKAR2B, PRPH2, PRRX1, PRSS8, PSAPL1, PSIP1, PSMB8, PTAFR, PTCH1, PTCRA, PTEN, PTK7, PTPN11, PTPN12, PTPN7, PTPRCAP, PUM3, R3HDML, RAB42, RAB4A, RABEP1, RAD51B, RAF1, RALGDS, RANBP17, RAP1GDS1, RARA, RARRES1, RASL11A, RB1, RBM15, RBM17, RBP2, RCAN3, RCC1, RCN1, RECQL4, REEP5, REG1B, REL, REM1, RET, RGS12, RHCE, RHD, RHOD, RHOH, RIPOR1, RMI2, RNF113A, RNF126, RNF212, RNF213, RNF4, ROCK1, ROS1, RPA2, RPE65, RPL11, RPL21, RPL22, RPL7L1, RPN1, RPS6KA1, RSRP1, RUNX1, RUNX1T1, RUNX3, S100A16, S100A5, S100P, SBDS, SCG5, SCN5A, SCUBE2, SDC4, SDHAF2, SDHB, SDHC, SDHD, SEC14L4, SEC31A, SELENON, SEMA3B, SERGEF, SERINC3, SERPIND1, SERPINF2, SESN2, SET, SETD2, SF3B1, SFN, SFPQ, SFTA2, SH3BGRL3, SH3BP2, SH3GL1, SH3TC1, SHANK1, SLA, SLBP, SLC13A1, SLC16A7, SLC22A11, SLC22A7, SLC25A10, SLC25A15, SLC25A4, SLC26A1, SLC29A1, SLC30A2, SLC34A2, SLC34A3, SLC35B2, SLC35D2, SLC39A5, SLC39A8, SLC44A2, SLC44A4, SLC45A3, SLC49A3, SLC6A3, SLC75A1, SLC9A1, SLC9A9, SMAD2, SMAD4, SMARCA4, SMARCB1, SMO, SMPD2, SMPDL3B, SNX25, SNX29, SOCS1, SOCS2, SORBS2, SORCS2, SOX2, SOX9, SP100, SP8, SPATA12, SPATS1, SPECC1, SPO11, SPON2, SRF, SRGAP3, SRP19, SRRM1, SRSF2, SRSF3, SS18, SS18L1, SSTR3, SSX1, SSX2, SSX4, STIL, STK11, STK32B, STMN1, STOX2, STX12, STX18, SUFU, SULT1C4, SULT2A1, SUSD1, SUZ12, SYF2, SYK, SYTL1, TACC3, TAF12, TAF15, TAF8, TAL1, TAL2, TBC1D10C, TBC1D14, TBCC, TCEA1, TCEA3, TCERG1, TCF12, TCF3, TCF7L2, TCL1A, TCOF1, TDRP, TENT5B, TENT5C, TET1, TET2, TFAP2E, TFE3, TFEB, TFG, TFPT, TFRC, TGFBR2, TGIF2LX, TH, THRAP3, TIMM13, TIPE2, TJAP1, TKFC, TLX1, TLX3, TM4SF1, TMED6, TMEM121B, TMEM128, TMEM129, TMEM139, TMEM175, TMEM176A, TMEM177, TMEM45B, TMEM50A, TMEM63B, TMPRSS2, TNFAIP3, TNFRSF11A, TNFRSF14, TNFRSF17, TNIP2, TNNC1, TNXB, TOP1, TOX2, TP53, TPM3, TPM4, TPR, TRAF1, TRERF1, TRIM22, TRIM24, TRIM27, TRIM29, TRIM33, TRIM63, TRIP11, TRPC3, TRPV5, TSC1, TSC2, TSC22D4, TSHR, TTBK1, TTL, TTN, TUBB2B, U2AF1, UBE2E1, UBR2, UBR5, UCK1, UCN3, UFSP2, UPF3A, URAD, USP44, USP49, USP6, VEGFA, VHL, VTI1A, WAS, WASF2, WASF3, WDCP, WDTC1, WFS1, WIF1, WNT10B, WNT6, WRN, WT1, WWC2, WWTR1, XDH, XKR8, XPA, XPC, XPO1, XPO5, YIPF3, YTHDF2, YWHAE, ZBTB16, ZBTB20, ZBTB8A, ZDHHC11, ZDHHC18, ZFYVE28, ZIC1, ZMYM2, ZNF141, ZNF18, ZNF23, ZNF318, ZNF331, ZNF384, ZNF436, ZNF514, ZNF521, ZNF570, ZNF572, ZNF593, ZNF595, ZNF596, ZNF683, ZNF718, ZNF721, ZRSR2

Column: 1755-8794-6-54-S6.xlsx-Copy_Number_alone-Gene
Caption: times and the elastic-net regression was recomputed for each bootstrap data set. Additional file **6**  Additional file 6: Table S4Results of bootstrap analysis  Click here for file
Genes (1105): A1BG, AARS2, ABCC10, ABCC5, ABHD12B, ABI1, ABL1, ABL2, ABLIM2, ACKR3, ACMSD, ACOX3, ACSL1, ACSL3, ACSL6, ACVR1B, ACVR2A, ACVRL1, ADA, ADD1, ADGRA3, ADGRG1, ADRA2C, AFAP1, AFDN, AFF1, AFF3, AFF4, AGBL2, AHDC1, AKAP9, AKT1, AKT2, ALDH2, ALK, AMDHD2, AMPD1, AMT, ANKRD37, ANKRD9, ANPEP, APC, APOD, APOL6, AQP1, ARHGAP25, ARHGAP26, ARHGEF10, ARHGEF12, ARID1A, ARID2, ARL4A, ARL8A, ARNT, ARTN, ASB4, ASPNAT, ASPSCR1, ASXL1, ATF1, ATIC, ATM, ATP5IF1, ATP5ME, ATP6V0D2, ATP8A2, ATRX, BAP1, BARHL1, BCHE, BCL10, BCL11A, BCL11B, BCL2, BCL2L1, BCL3, BCL6, BCL7A, BCL9, BCL9L, BCOR, BCR, BIRC3, BLM, BMPR1A, BRAF, BRCA1, BRCA2, BRD3, BRD4, BRIP1, BTG1, BTNL8, BUB1B, BYSL, C11orf52, C16orf54, C1orf210, CA3, CACNA1G, CAMK2A, CAMTA1, CANT1, CAPN11, CAPSL, CARD11, CARD8, CARS1, CASP1, CASP3, CASP5, CASP8, CATSPER4, CATSPERB, CBFA2T3, CBFB, CBL, CBLB, CBLC, CCDC110, CCDC6, CCDC78, CCDC80, CCDC81, CCN5, CCNB1IP1, CCND1, CCND2, CCND3, CCNDBP1, CCNE1, CCNL1, CD164L2, CD274, CD3D, CD52, CD74, CD79A, CD79B, CDC27, CDC5L, CDC73, CDH1, CDH11, CDIPT, CDK12, CDK4, CDK6, CDKN2A, CDKN2AIP, CDKN2B, CDKN2C, CDX2, CEBPA, CENPU, CEP43, CES3, CFAP184, CFAP97, CHCHD7, CHEK2, CHIC2, CHN1, CIC, CIITA, CKMT2, CLDN22, CLDN4, CLEC6A, CLIC4, CLN8, CLOCK, CLP1, CLTC, CLTCL1, CNBP, CNKSR1, CNOT6, CNPY3, CNR2, CNTRL, COL1A1, COL5A2, COL8A1, COL9A3, COX4I2, COX6C, COX7C, CPLX1, CPT1B, CPZ, CRAMP1, CREB1, CREB3L1, CREB3L2, CREBBP, CRIP3, CRLF2, CRMP1, CRTC1, CRTC3, CRYAA, CRYBG2, CSMD1, CTBP1, CTNNB1, CTNNBL1, CTSZ, CUL7, CUX1, CX3CL1, CXCL11, CYB561D1, CYLD, CYP26B1, CYP4F22, CYSLTR1, CYTIP, CYTL1, DAPP1, DAXX, DCAF4L2, DCTD, DDAH2, DDB2, DDIT3, DDX10, DDX5, DDX6, DEFB116, DEFB118, DEFB119, DEFB121, DEFB123, DEFB124, DEFB131A, DEK, DGKQ, DHCR7, DHDDS, DICER1, DIRAS1, DIRAS3, DLGAP2, DLK2, DMD, DNAH9, DNAI1, DNAJC8, DNASE1L2, DND1, DNM2, DNMT3A, DOK7, DPM2, DPPA2, DRC5, DRD5, DRP2, DUX4, E2F2, EAPP, EBF1, ECT2L, EDAR, EDNRB, EFNA1, EGFR, EIF4A2, ELAC1, ELF3, ELF4, ELK4, ELL, ELMO3, ELN, ELOA, EML4, ENOSF1, ENPP6, EP300, EPHX4, EPS15, ERBB2, ERBB3, ERC1, ERCC2, ERCC3, ERCC4, ERCC5, ERG, ERICH1, ESRP1, ESRP2, ESRRA, ETV1, ETV4, ETV5, ETV6, EVC, EVC2, EVI2A, EWSR1, EXT1, EXT2, EXTL1, EYA3, EZH2, EZR, F5, F7, FABP1, FAM53A, FAM76A, FAM78A, FANCA, FANCC, FANCD2, FANCE, FANCF, FANCG, FAP, FAS, FBXO11, FBXO17, FBXO25, FBXW7, FCER2, FCGR2B, FCN3, FCRL4, FEV, FFAR2, FGFR1, FGFR2, FGFR3, FGFRL1, FGR, FH, FHIT, FHL2, FIP1L1, FLCN, FLI1, FLT1, FLT3, FLVCR2, FNBP1, FOXC1, FOXL2, FOXO1, FOXO3, FOXO4, FOXP1, FOXP4, FRK, FRMD1, FRS3, FSTL3, FUBP1, FUCA1, FUS, FUT7, FZD3, G0S2, GAK, GALE, GALNT17, GAS7, GATA1, GATA2, GATA3, GBP1, GBP4, GCM1, GDAP1L1, GET1, GFI1, GFPT1, GGTLC1, GLIPR1L2, GLYR1, GMDS, GMEB1, GMPS, GNA11, GNAQ, GNAS, GNMT, GOLGA5, GOPC, GPATCH3, GPC3, GPC6, GPD1, GPHN, GPR21, GPR26, GPR3, GPR39, GPR78, GRB7, GRHL3, GRIK3, GRIP1, GRK4, GRM8, GRPEL1, GSR, GSX1, GTF3A, GTPBP2, GTSF1L, GUCA1A, GUCA1B, GZMB, GZMM, H3-3A, H4C9, HAMP, HAS1, HELT, HERPUD1, HEXIM1, HEY1, HEYL, HGFAC, HIP1, HLF, HM13, HMGA1, HMGA2, HMGCL, HMGN2, HNF1A, HNF4A, HNMT, HNRNPA2B1, HNRNPR, HOOK3, HOXA11, HOXA13, HOXA9, HOXC11, HOXC12, HOXC13, HOXD11, HOXD13, HOXD3, HPS1, HRAS, HSD17B14, HSD17B2, HSD3B7, HSP90AA1, HSP90AB1, HTR1D, HTRA3, HTT, IARS2, ICAM3, ID1, ID3, IDH1, IDH2, IDUA, IFI6, IFT88, IGSF11, IKZF1, IL18BP, IL18R1, IL2, IL21R, IL22RA1, IL26, IL6ST, IL7R, ING2, INSL3, IPO5, IQCK, IRF2, IRF4, ITK, JAK1, JAK2, JAK3, JAKMIP1, JAZF1, JOSD2, JPH2, JUN, KAT6A, KAT6B, KBTBD11, KCNE4, KCNG3, KCTD12, KDF1, KDM5A, KDM5C, KDM6A, KDR, KDSR, KIAA0232, KIAA1549, KIF5B, KIR2DL4, KIT, KLC4, KLF14, KLF5, KLF6, KLHDC3, KLHL34, KLHL6, KLK2, KMT2A, KMT2C, KNL1, KRAS, KRTAP19-6, KTN1, LARP7, LASP1, LCK, LCP1, LDLRAP1, LETM1, LHFPL6, LIFR, LIMS1, LMO1, LMO2, LNX2, LPP, LRIG3, LRP2BP, LRPAP1, LTV1, LUC7L, LUZP1, LYAR, LYL1, LYPLA2, MACF1, MACO1, MAD2L1BP, MAEA, MAEL, MAF, MAFB, MAG, MALL, MALT1, MAMDC4, MAML2, MAN1C1, MAN2B2, MAP1LC3A, MAP2K4, MAP3K6, MAP7, MC3R, MDFI, MDM2, MDM4, ME2, MEA1, MECOM, MED12, MED18, MED20, MEN1, MET, METTL27, MGAM, MGMT, MICAL1, MIER3, MITF, MLF1, MLH1, MLLT1, MLLT10, MLLT11, MLLT3, MLLT6, MN1, MNX1, MOSPD3, MPIG6B, MPL, MRFAP1, MRFAP1L1, MRGPRF, MRPL14, MRPL2, MRPL55, MRPS10, MRPS18A, MRTFA, MS4A1, MS4A10, MS4A15, MS4A5, MSH2, MSH3, MSH6, MSI2, MSLN, MSN, MSX1, MTCP1, MTIF3, MTMR11, MTMR6, MUC1, MUTYH, MXD4, MYB, MYBL2, MYC, MYCL, MYCN, MYD88, MYEF2, MYH11, MYH9, MYL5, MYO1A, MYO1B, MYOD1, MYOM2, MYOM3, NAB1, NACA, NBN, NCKAP1L, NCKIPSD, NCOA1, NCOA2, NCOA4, NCOR2, NDC1, NDRG1, NDUFA13, NEK3, NF1, NF2, NFE2L2, NFIB, NFKB2, NFKBIE, NGEF, NHERF4, NHP2, NID1, NIN, NKX2-1, NKX6-1, NLGN3, NNAT, NOC2L, NONO, NOTCH1, NOTCH2, NPDC1, NPM1, NR0B2, NR1I3, NR4A3, NRAS, NRIP2, NSD1, NSD2, NSD3, NTRK1, NTRK3, NUDC, NUMA1, NUP214, NUP98, NUTM1, NUTM2A, OBSCN, OGDH, OLIG2, OMD, OPRD1, OR4F21, OR51E2, OSER1, OTOP1, P2RY8, PAFAH1B2, PAFAH2, PALB2, PAN3, PAQR6, PAQR7, PATZ1, PAX3, PAX5, PAX7, PAX8, PBRM1, PBX1, PCGF3, PCM1, PCSK7, PDCD1LG2, PDE4D, PDE4DIP, PDE6B, PDGFB, PDGFRA, PDGFRB, PDIK1L, PDK4, PDLIM3, PDX1, PDZK1, PDZRN4, PER1, PEX6, PGC, PGF, PHACTR4, PHF6, PHOX2B, PICALM, PIGB, PIGG, PIGV, PIK3CA, PIK3R1, PIM1, PIP, PKD2L1, PKHD1, PKIG, PKP3, PLA2G12B, PLA2G2A, PLA2R1, PLAG1, PLAGL1, PLEKHA4, PML, PMS1, PMS2, PNRC2, POLH, POLN, POLR1C, POLR1D, POLR2J, POR, POU2AF1, POU5F1, PPARG, PPP1R14D, PPP1R16B, PPP1R1B, PPP1R35, PPP1R8, PPP2R1A, PPP2R2B, PPP2R2C, PPP2R3A, PPP2R5D, PRAP1, PRCC, PRDM1, PRDM12, PRDM16, PRDM2, PRELP, PRF1, PRICKLE4, PRIMPOL, PRKAR1A, PRKAR2B, PRPH2, PRRX1, PRSS8, PSAPL1, PSIP1, PSMB8, PTAFR, PTCH1, PTCRA, PTEN, PTK7, PTPN11, PTPN12, PTPN7, PTPRCAP, PUM3, R3HDML, RAB42, RAB4A, RABEP1, RAD51B, RAF1, RALGDS, RANBP17, RAP1GDS1, RARA, RARRES1, RASL11A, RB1, RBM15, RBM17, RBP2, RCAN3, RCC1, RCN1, RECQL4, REEP5, REG1B, REL, REM1, RET, RGS12, RHCE, RHD, RHOD, RHOH, RIPOR1, RMI2, RNF113A, RNF126, RNF212, RNF213, RNF4, ROCK1, ROS1, RPA2, RPE65, RPL11, RPL21, RPL22, RPL7L1, RPN1, RPS6KA1, RSRP1, RUNX1, RUNX1T1, RUNX3, S100A16, S100A5, S100P, SBDS, SCG5, SCN5A, SCUBE2, SDC4, SDHAF2, SDHB, SDHC, SDHD, SEC14L4, SEC31A, SELENON, SEMA3B, SERGEF, SERINC3, SERPIND1, SERPINF2, SESN2, SET, SETD2, SF3B1, SFN, SFPQ, SFTA2, SH3BGRL3, SH3BP2, SH3GL1, SH3TC1, SHANK1, SLA, SLBP, SLC13A1, SLC16A7, SLC22A11, SLC22A7, SLC25A10, SLC25A15, SLC25A4, SLC26A1, SLC29A1, SLC30A2, SLC34A2, SLC34A3, SLC35B2, SLC35D2, SLC39A5, SLC39A8, SLC44A2, SLC44A4, SLC45A3, SLC49A3, SLC6A3, SLC75A1, SLC9A1, SLC9A9, SMAD2, SMAD4, SMARCA4, SMARCB1, SMO, SMPD2, SMPDL3B, SNX25, SNX29, SOCS1, SOCS2, SORBS2, SORCS2, SOX2, SOX9, SP100, SP8, SPATA12, SPATS1, SPECC1, SPO11, SPON2, SRF, SRGAP3, SRP19, SRRM1, SRSF2, SRSF3, SS18, SS18L1, SSTR3, SSX1, SSX2, SSX4, STIL, STK11, STK32B, STMN1, STOX2, STX12, STX18, SUFU, SULT1C4, SULT2A1, SUSD1, SUZ12, SYF2, SYK, SYTL1, TACC3, TAF12, TAF15, TAF8, TAL1, TAL2, TBC1D10C, TBC1D14, TBCC, TCEA1, TCEA3, TCERG1, TCF12, TCF3, TCF7L2, TCL1A, TCOF1, TDRP, TENT5B, TENT5C, TET1, TET2, TFAP2E, TFE3, TFEB, TFG, TFPT, TFRC, TGFBR2, TGIF2LX, TH, THRAP3, TIMM13, TIPE2, TJAP1, TKFC, TLX1, TLX3, TM4SF1, TMED6, TMEM121B, TMEM128, TMEM129, TMEM139, TMEM175, TMEM176A, TMEM177, TMEM45B, TMEM50A, TMEM63B, TMPRSS2, TNFAIP3, TNFRSF11A, TNFRSF14, TNFRSF17, TNIP2, TNNC1, TNXB, TOP1, TOX2, TP53, TPM3, TPM4, TPR, TRAF1, TRERF1, TRIM22, TRIM24, TRIM27, TRIM29, TRIM33, TRIM63, TRIP11, TRPC3, TRPV5, TSC1, TSC2, TSC22D4, TSHR, TTBK1, TTL, TTN, TUBB2B, U2AF1, UBE2E1, UBR2, UBR5, UCK1, UCN3, UFSP2, UPF3A, URAD, USP44, USP49, USP6, VEGFA, VHL, VTI1A, WAS, WASF2, WASF3, WDCP, WDTC1, WFS1, WIF1, WNT10B, WNT6, WRN, WT1, WWC2, WWTR1, XDH, XKR8, XPA, XPC, XPO1, XPO5, YIPF3, YTHDF2, YWHAE, ZBTB16, ZBTB20, ZBTB8A, ZDHHC11, ZDHHC18, ZFYVE28, ZIC1, ZMYM2, ZNF141, ZNF18, ZNF23, ZNF318, ZNF331, ZNF384, ZNF436, ZNF514, ZNF521, ZNF570, ZNF572, ZNF593, ZNF595, ZNF596, ZNF683, ZNF718, ZNF721, ZRSR2

Column: 1755-8794-6-54-S6.xlsx-Methylation_alone-Gene
Caption: times and the elastic-net regression was recomputed for each bootstrap data set. Additional file **6**  Additional file 6: Table S4Results of bootstrap analysis  Click here for file
Genes (948): A1BG, ABCC10, ABCC5, ABHD12B, ABI1, ABL1, ABL2, ACKR3, ACMSD, ACOX3, ACSL1, ACSL3, ACSL6, ACVR1B, ACVR2A, ACVRL1, ADA, ADGRA3, ADGRG1, ADRA2C, AFAP1, AFDN, AFF1, AFF3, AFF4, AGBL2, AKAP9, AKT1, AKT2, ALDH2, ALK, AMDHD2, AMPD1, AMT, ANKRD37, ANKRD9, ANPEP, APC, APOD, APOL6, AQP1, ARHGAP25, ARHGAP26, ARHGEF10, ARHGEF12, ARID1A, ARL4A, ARL8A, ARTN, ASB4, ASPNAT, ASPSCR1, ASXL1, ATF1, ATIC, ATM, ATP5IF1, ATP5ME, ATP8A2, BAP1, BARHL1, BCL10, BCL11A, BCL11B, BCL2, BCL2L1, BCL3, BCL6, BCL7A, BCL9, BCL9L, BCOR, BCR, BIRC3, BLM, BMPR1A, BRAF, BRCA1, BRCA2, BRD3, BRD4, BRIP1, BTG1, BTNL8, BUB1B, C16orf54, CA3, CACNA1G, CAMK2A, CANT1, CAPSL, CARD11, CARS1, CASP1, CASP5, CASP8, CBFA2T3, CBFB, CBL, CBLB, CCDC110, CCDC6, CCDC78, CCDC80, CCDC81, CCN5, CCNB1IP1, CCND1, CCND2, CCNDBP1, CCNL1, CD164L2, CD274, CD3D, CD52, CD74, CD79A, CD79B, CDC27, CDC5L, CDC73, CDH1, CDH11, CDIPT, CDK12, CDK4, CDK6, CDKN2A, CDKN2AIP, CDKN2B, CDKN2C, CDX2, CEBPA, CENPU, CEP43, CES3, CFAP184, CHEK2, CHIC2, CHN1, CIC, CIITA, CKMT2, CLIC4, CLOCK, CLTC, CLTCL1, CNBP, CNOT6, CNPY3, CNTRL, COL1A1, COL5A2, COL8A1, COL9A3, COX4I2, CPT1B, CPZ, CRAMP1, CREB1, CRIP3, CRMP1, CRTC1, CRYAA, CSMD1, CTBP1, CTNNB1, CTNNBL1, CTSZ, CUX1, CX3CL1, CXCL11, CYB561D1, CYP26B1, CYP4F22, CYSLTR1, CYTL1, DAPP1, DAXX, DCAF4L2, DCTD, DDAH2, DDB2, DDIT3, DDX10, DDX5, DDX6, DEFB118, DEFB119, DEFB123, DEK, DGKQ, DHCR7, DHDDS, DICER1, DIRAS1, DIRAS3, DLK2, DMD, DNAH9, DNAI1, DNASE1L2, DND1, DNM2, DNMT3A, DOK7, DPM2, DPPA2, DRC5, DRD5, DRP2, E2F2, EAPP, EBF1, EDAR, EDNRB, EFNA1, EGFR, EIF4A2, ELAC1, ELF4, ELK4, ELL, ELMO3, ELN, ELOA, EML4, ENOSF1, ENPP6, EP300, EPHX4, EPS15, ERBB2, ERBB3, ERC1, ERCC2, ERCC3, ERCC4, ERCC5, ERG, ERICH1, ESRP1, ESRP2, ESRRA, ETV1, ETV4, ETV5, ETV6, EVC, EVC2, EWSR1, EXT1, EXT2, EXTL1, EYA3, EZH2, EZR, F5, FABP1, FAM76A, FAM78A, FANCA, FANCC, FANCD2, FANCE, FANCF, FANCG, FAP, FAS, FBXO11, FBXO17, FBXW7, FCER2, FCN3, FCRL4, FEV, FFAR2, FGFR1, FGFR2, FGFR3, FGFRL1, FGR, FH, FHIT, FHL2, FIP1L1, FLCN, FLI1, FLT1, FLT3, FLVCR2, FNBP1, FOXC1, FOXL2, FOXO1, FOXO3, FOXO4, FOXP1, FOXP4, FSTL3, FUBP1, FUCA1, FUS, FUT7, FZD3, G0S2, GALE, GALNT17, GAS7, GATA1, GATA2, GATA3, GBP4, GCM1, GDAP1L1, GET1, GFI1, GFPT1, GGTLC1, GLIPR1L2, GLYR1, GMDS, GMEB1, GMPS, GNA11, GNAQ, GNAS, GNMT, GOLGA5, GOPC, GPATCH3, GPC3, GPC6, GPD1, GPHN, GPR21, GPR26, GPR3, GPR39, GPR78, GRB7, GRHL3, GRIK3, GRIP1, GRK4, GRM8, GRPEL1, GSR, GSX1, GTF3A, GTSF1L, GUCA1A, GUCA1B, GZMB, GZMM, H3-3A, H4C9, HAMP, HAS1, HERPUD1, HEY1, HGFAC, HIP1, HLF, HM13, HMGA2, HMGCL, HMGN2, HNF1A, HNF4A, HNRNPA2B1, HNRNPR, HOOK3, HOXA11, HOXA13, HOXA9, HOXC11, HOXC12, HOXC13, HOXD11, HOXD13, HOXD3, HPS1, HRAS, HSD17B14, HSD17B2, HSD3B7, HSP90AA1, HSP90AB1, HTR1D, HTRA3, HTT, IARS2, ICAM3, ID1, ID3, IDH1, IFI6, IFT88, IGSF11, IKZF1, IL18BP, IL2, IL21R, IL22RA1, IL26, IL6ST, IL7R, ING2, INSL3, IPO5, IQCK, IRF2, IRF4, ITK, JAK1, JAKMIP1, JAZF1, JOSD2, JPH2, JUN, KAT6A, KAT6B, KCNE4, KCNG3, KCTD12, KDM5A, KDM5C, KDR, KDSR, KIAA0232, KIF5B, KIT, KLF14, KLF5, KLF6, KLHL34, KLHL6, KLK2, KMT2A, KMT2C, KNL1, KRAS, KRTAP19-6, KTN1, LARP7, LASP1, LCK, LCP1, LETM1, LHFPL6, LIFR, LIMS1, LMO1, LMO2, LNX2, LPP, LRIG3, LRP2BP, LRPAP1, LTV1, LUC7L, LYAR, LYL1, LYPLA2, MACF1, MAEA, MAEL, MAF, MAFB, MAG, MALL, MAMDC4, MAML2, MAN1C1, MAP1LC3A, MAP2K4, MAP3K6, MAP7, MC3R, MDFI, MDM2, MDM4, ME2, MECOM, MED12, MED18, MEN1, MET, METTL27, MGAM, MGMT, MICAL1, MIER3, MITF, MLF1, MLH1, MLLT1, MLLT10, MLLT11, MLLT3, MLLT6, MN1, MNX1, MOSPD3, MPIG6B, MPL, MRFAP1, MRFAP1L1, MRGPRF, MRPL55, MRPS10, MRPS18A, MRTFA, MS4A1, MS4A10, MS4A15, MS4A5, MSH2, MSH3, MSH6, MSI2, MSLN, MSN, MSX1, MTCP1, MTIF3, MTMR6, MUC1, MXD4, MYB, MYBL2, MYC, MYCL, MYCN, MYD88, MYEF2, MYH11, MYH9, MYL5, MYO1A, MYO1B, MYOD1, MYOM2, NAB1, NACA, NBN, NCKAP1L, NCKIPSD, NCOA2, NCOA4, NCOR2, NDC1, NDRG1, NDUFA13, NEK3, NF1, NF2, NFE2L2, NFIB, NFKB2, NFKBIE, NGEF, NHERF4, NHP2, NKX2-1, NKX6-1, NLGN3, NNAT, NOC2L, NONO, NOTCH1, NOTCH2, NPDC1, NPM1, NR0B2, NR1I3, NR4A3, NRAS, NRIP2, NSD1, NSD2, NSD3, NTRK1, NTRK3, NUP214, NUP98, NUTM1, OBSCN, OGDH, OLIG2, OPRD1, OR51E2, OSER1, OTOP1, PAFAH1B2, PAFAH2, PALB2, PAN3, PAQR6, PAQR7, PATZ1, PAX3, PAX5, PAX7, PAX8, PBRM1, PBX1, PCGF3, PCM1, PCSK7, PDCD1LG2, PDE4D, PDE4DIP, PDE6B, PDGFB, PDGFRA, PDGFRB, PDIK1L, PDK4, PDLIM3, PDX1, PDZK1, PDZRN4, PER1, PEX6, PGC, PGF, PHACTR4, PHF6, PHOX2B, PICALM, PIGB, PIGV, PIK3CA, PIK3R1, PIM1, PIP, PKD2L1, PKHD1, PKIG, PKP3, PLA2G12B, PLA2G2A, PLA2R1, PLAGL1, PLEKHA4, PML, PMS1, PMS2, PNRC2, POLN, POLR2J, POU2AF1, POU5F1, PPARG, PPP1R14D, PPP1R16B, PPP1R1B, PPP1R35, PPP1R8, PPP2R1A, PPP2R2B, PPP2R2C, PPP2R3A, PPP2R5D, PRAP1, PRCC, PRDM1, PRDM12, PRDM16, PRDM2, PRELP, PRF1, PRKAR1A, PRPH2, PRRX1, PRSS8, PSIP1, PSMB8, PTAFR, PTCH1, PTCRA, PTEN, PTK7, PTPN11, PTPN12, PTPN7, PTPRCAP, PUM3, R3HDML, RAB42, RAB4A, RABEP1, RAD51B, RAF1, RALGDS, RAP1GDS1, RARA, RARRES1, RASL11A, RB1, RBM15, RBP2, RCAN3, RCN1, RECQL4, REEP5, REG1B, REL, REM1, RET, RHD, RHOD, RHOH, RIPOR1, RMI2, RNF113A, RNF126, RNF213, RNF4, ROCK1, ROS1, RPA2, RPE65, RPL11, RPL21, RPL22, RPL7L1, RPN1, RPS6KA1, RSRP1, RUNX1, RUNX1T1, RUNX3, S100A16, S100A5, S100P, SBDS, SCG5, SCN5A, SCUBE2, SDC4, SDHAF2, SDHB, SDHC, SDHD, SEC14L4, SEC31A, SELENON, SEMA3B, SERGEF, SERINC3, SERPIND1, SERPINF2, SESN2, SET, SETD2, SF3B1, SFN, SFPQ, SH3BGRL3, SH3BP2, SH3GL1, SH3TC1, SHANK1, SLA, SLBP, SLC13A1, SLC16A7, SLC22A11, SLC22A7, SLC25A10, SLC25A15, SLC25A4, SLC29A1, SLC30A2, SLC34A2, SLC34A3, SLC35D2, SLC39A5, SLC39A8, SLC44A2, SLC44A4, SLC45A3, SLC49A3, SLC6A3, SLC75A1, SLC9A1, SMAD2, SMAD4, SMARCA4, SMARCB1, SMO, SMPD2, SMPDL3B, SOCS1, SOCS2, SORBS2, SOX2, SOX9, SP100, SP8, SPATA12, SPATS1, SPO11, SPON2, SRF, SRGAP3, SRRM1, SRSF2, SRSF3, SS18, SS18L1, SSTR3, SSX1, STIL, STK11, STK32B, STMN1, STX18, SUFU, SULT1C4, SULT2A1, SUZ12, SYK, TAF12, TAF15, TAL1, TAL2, TBC1D10C, TBCC, TCEA1, TCERG1, TCF12, TCF3, TCF7L2, TCL1A, TCOF1, TENT5B, TENT5C, TET1, TET2, TFAP2E, TFE3, TFEB, TFG, TFPT, TFRC, TGFBR2, TH, THRAP3, TIMM13, TIPE2, TJAP1, TKFC, TLX1, TLX3, TM4SF1, TMED6, TMEM121B, TMEM139, TMEM176A, TMEM177, TMEM45B, TMEM50A, TMPRSS2, TNFAIP3, TNFRSF11A, TNFRSF17, TNIP2, TNNC1, TNXB, TOP1, TOX2, TP53, TPM3, TPM4, TPR, TRAF1, TRERF1, TRIM22, TRIM24, TRIM27, TRIM29, TRIM33, TRIM63, TRIP11, TRPC3, TRPV5, TSC1, TSC2, TSC22D4, TSHR, TTL, TTN, TUBB2B, U2AF1, UBE2E1, UBR2, UCK1, UCN3, UFSP2, UPF3A, USP44, USP49, USP6, VEGFA, VHL, VTI1A, WAS, WASF2, WASF3, WDCP, WDTC1, WFS1, WIF1, WNT10B, WNT6, WRN, WT1, WWC2, WWTR1, XDH, XKR8, XPA, XPC, XPO1, YWHAE, ZBTB16, ZBTB20, ZDHHC11, ZIC1, ZMYM2, ZNF141, ZNF23, ZNF318, ZNF331, ZNF384, ZNF436, ZNF514, ZNF570, ZNF572, ZNF596, ZNF683, ZNF718, ZNF721, ZRSR2
